Source: Rummagene, which extracts columns of genes from supplementary tables. Genes are given as human symbols even where the study used another organism, and not in the table's order.

Genes (41): NKG7, WARS1, GPRC5A, CPE, PBX1, COL10A1, SPOCK1, GREM1, CEACAM6, TPSAB1, SIRPG, TCN1, SCGB2A2, CAMK2N1, PERP, FAP, THBS2, CXADR, TMSB15A, GZMB, MMP2, IL2RG, CALML5, AKR1C2, TUFT1, IGFBP5, IL7R, PVRIG, SPON1, PLAC8, COL1A1, COL5A1, ASPN, SDC1, CXCL13, LCK, SCGB2A1, CORO1A, ENTPD3, CCL18, CCL5
Column: 41467_2021_25962_MOESM5_ESM.xlsx-classifier_gene_count_w_length-SYMBOL
Caption: Supplementary Dataset 3

Genes (40): SPON1, ASPN, CXADR, LCK, GPRC5A, GREM1, COL1A1, SPOCK1, SDC1, CXCL13, CCL18, ENTPD3, WARS1, PBX1, AKR1C2, SCGB2A1, COL10A1, CEACAM6, PERP, IGFBP5, CCL5, CALML5, IL2RG, CORO1A, THBS2, NKG7, IL7R, TCN1, SIRPG, SCGB2A2, CAMK2N1, FAP, MMP2, TUFT1, CPE, GZMB, PVRIG, PLAC8, TPSAB1, COL5A1
Column: 41467_2021_25962_MOESM3_ESM.xlsx-gene_annotation_and_ranking-SYMBOL
Caption: Supplementary Dataset 1

Paper: PMC8476574
